Paper: PMC8842519
Source: Rummagene, which extracts columns of genes from supplementary tables. Genes are given as human symbols even where the study used another organism, and not in the table's order.

Column: 12864_2022_Article_8339.nxml--Gene1
Caption: Actually Genion successfully discovered several of them but annotated them as random pairings (Table **3**)  Genion and LongGF gene fusion calls on MCF-7 cell line data released by PacBio. These set of gene fusions are validated either experimentally (EXP) or by short reads sequencing (SRS). # Reads is the number of reads from the data release. Ranks are the order which fusion reported by the tools. Chimeras found by Genion, but identified as random pairing are given RP rank. FiN and ff-igf are the scores computed by genionBCAS3VMP1PICALMDIAPH3NBPF6AK7CCDC170SYAP1RGS17SENP6MATN2EIF3DTTC6AP4B1SULF2
Genes (15): ARFGEF2 BCAS4 ESR1 FOXA1 MYH9 MYO6 PAPOLA POP1 RPS6KB1 RSBN1 SLC25A24 SYTL2 TBL1XR1 TXLNG ZNF217

Column: 12864_2022_Article_8339.nxml--Gene2
Genes (15): AK7 AP4B1 BCAS3 CCDC170 DIAPH3 EIF3D MATN2 NBPF6 PICALM RGS17 SENP6 SULF2 SYAP1 TTC6 VMP1

Column: 12864_2022_Article_8339.nxml--Gene1_1
Genes (8): BCR CBFA2T3 CCDC6 CRTC1 KMT2A PML RUNX1 TMPRSS2

Column: 12864_2022_Article_8339.nxml--Gene2_1
Genes (8): ABL1 ERG GLIS2 MAML2 MLLT3 RARA RET RUNX1T1
